Paper: PMC5378175 (part 4 of 7)
Source: Rummagene, which extracts columns of genes from supplementary tables. Genes are given as human symbols even where the study used another organism, and not in the table's order.

Column: supp_gr.198044.115_Supplemental_Table_S2.xls-Supplemental_Table_S8-Unnamed_2
Caption: Supplemental Material
Genes (1908): ABCB4, ABCB9, ABCC4, ABCG1, ABHD17B, ABHD4, ABHD5, ABHD6, ABI1, ABL2, ABR, ACADSB, ACAP2, ACAT1, ACBD3, ACBD5, ACCSL, ACO1, ACOT1, ACOT4, ACP6, ACSL3, ACTR1A, ACTR3, ACVR2B, ACY3, ADAMTSL1, ADARB2, ADCYAP1R1, ADD3, ADGRG1, ADK, ADM2, ADNP2, AFAP1L2, AFG3L2, AGBL5, AGK, AGPAT1, AGTPBP1, AHCTF1, AHSA1, AIG1, AIRE, AKAP10, AKAP12, AKAP7, AKAP9, AKIP1, AKNAD1, AKT1, AKT3, ALDH18A1, ALDH4A1, ALKBH5, AMD1, AMFR, AMMECR1, AMPD3, ANAPC1, ANGEL2, ANGPTL2, ANKRD12, ANKRD17, ANKRD26, ANKRD44, ANKRD49, ANKRD6, ANLN, ANXA7, AP1AR, AP1M1, AP3M1, AP3S1, APBA2, APBB1, APC, APEH, APEX2, APH1B, APPL1, ARAP2, ARB2A, AREL1, ARFGAP3, ARFGEF1, ARG2, ARHGAP10, ARHGAP12, ARHGAP15, ARHGAP28, ARHGAP42, ARHGAP44, ARHGEF39, ARID1B, ARL3, ARL4A, ARPP19, ARRDC2, ARSB, ASAP1, ASB3, ASF1B, ASH1L, ASPH, ATAD5, ATAT1, ATF2, ATG4A, ATG5, ATL1, ATL2, ATOSA, ATP10B, ATP11A, ATP11C, ATP2A2, ATP2B1, ATP2C1, ATP6V0A2, ATP6V0E2, ATP7A, ATP8A1, ATXN1L, AUH, AURKC, AUTS2, B3GALNT2, B3GNT2, B3GNT4, B4GALT2, B4GALT5, B4GALT6, B9D1, BAIAP2L2, BANP, BBS4, BBS9, BCAR3, BCL2L10, BCL7C, BCL9, BDH1, BDKRB1, BECN1, BEND5, BHLHE40, BICD2, BIN3, BIRC3, BMAL1, BMP15, BMP2K, BMP5, BMP6, BMPR1B, BNC1, BNC2, BOD1L1, BPGM, BPTF, BRAP, BRCA1, BRCA2, BRD1, BRDT, BRF2, BRIP1, BROX, BRSK2, BRWD3, BSCL2, BTBD10, BTBD2, BTBD8, BTBD9, BTF3L4, BTG2, BTG4, C10orf90, C16orf46, C19orf44, C1QB, C1QTNF12, C1QTNF5, C1orf198, C1orf226, C2CD3, C2orf76, C2orf80, C5orf22, C5orf63, C6orf118, C6orf136, C9orf72, CA10, CABIN1, CACHD1, CACNA1H, CACNA2D3, CALN1, CALR3, CAMK1D, CAMSAP1, CAMSAP2, CAMSAP3, CAMTA1, CAPRIN2, CARHSP1, CARMIL1, CASK, CASP8AP2, CASP9, CBLN1, CBX2, CCAR2, CCDC117, CCDC120, CCDC138, CCDC14, CCDC191, CCDC3, CCDC6, CCDC60, CCDC73, CCDC82, CCDC85A, CCDC90B, CCL4, CCN6, CCNDBP1, CCNG2, CCNO, CCP110, CD160, CD164L2, CD177, CD1D, CD7, CDC123, CDC25A, CDC25B, CDC42BPA, CDC42BPB, CDC42SE2, CDCA4, CDCA5, CDH20, CDH4, CDK17, CDK20, CDK2AP2, CDKL2, CDO1, CDR2, CDYL, CECR2, CELF2, CENATAC, CENPF, CENPN, CENPO, CENPU, CENPV, CEP120, CEP135, CEP164, CEP55, CEP57L1, CEP70, CERT1, CFAP410, CFAP97, CFLAR, CGAS, CHAMP1, CHD4, CHD6, CHD7, CHD8, CHD9, CHDH, CHEK1, CHFR, CHGA, CHMP2B, CHMP3, CHN1, CHN2, CHRND, CHST7, CHSY1, CIAPIN1, CIC, CKAP2, CKAP5, CLEC12A, CLINT1, CLIP1, CLIP4, CLK2, CLMB, CLOCK, CLSTN1, CLVS2, CMAS, CMC4, CMKLR2, CMPK1, CMYA5, CNGA1, CNGA4, CNN1, CNOT3, CNOT6L, CNOT7, CNPPD1, CNST, CNTRL, COBLL1, COL6A3, COL9A3, COLEC12, COMMD3-BMI1, COP1, COPB1, COPG2, COPS8, COQ10A, COQ10B, COQ2, COTL1, COX10, COX18, CPAP, CPEB1, CPEB3, CPNE3, CPNE9, CPVL, CRABP2, CRB1, CREB3L4, CREBBP, CRELD2, CRK, CRMP1, CRTC1, CRTC3, CRY1, CRYM, CSAD, CSNK1E, CSNK1G2, CTBP2, CTDSP1, CTDSPL, CTDSPL2, CTNNBIP1, CTNS, CTPS1, CTSH, CTTNBP2NL, CUL1, CUL4B, CWC22, CYB5D2, CYP19A1, CYP2C8, CYRIA, DACT3, DAP3, DAPK2, DAPP1, DAZAP2, DBF4, DBI, DBNDD1, DCAF5, DCAF7, DCAF8, DCAKD, DCBLD2, DCDC2, DCLK3, DCP1A, DCP2, DCTN3, DCUN1D1, DDA1, DDB2, DDHD1, DDI2, DDX19A, DDX59, DEGS1, DEGS2, DEMA1, DENND1A, DENND3, DENND4A, DENND6A, DERL3, DESI2, DGCR2, DHRS11, DIAPH1, DICER1, DIP2A, DIP2B, DIPK2A, DIRAS2, DIS3L2, DLGAP1, DMXL1, DMXL2, DNA2, DNAAF10, DNAAF11, DNAI7, DNAJA4, DNAJB4, DNAJC16, DNAJC17, DNAJC3, DNAL4, DNMT1, DOCK3, DOCK9, DOK4, DONSON, DORIP1, DPP10, DPY19L1, DRC11, DSE, DSG1, DSN1, DSTYK, DTX2, DUSP1, DUSP14, DUSP16, DUSP18, DUSP23, DUSP7, DVL3, DYNC1I1, DYNC1I2, DYNC2LI1, DYNLT3, DZIP3, E2F1, E2F2, E2F4, E2F5, EBAG9, EBPL, ECD, ECHDC3, EDC4, EDEM2, EDRF1, EEA1, EEF2K, EEPD1, EFCAB11, EFCAB3, EFHC2, EFNA5, EFNB2, EFR3A, EGF, EGR1, EHD4, EHF, EHMT1, EIF2AK4, EIF4E3, EIF4ENIF1, ELAVL2, ELAVL3, ELK4, ELMO1, ELOVL1, EMB, EMILIN2, EML4, EML5, EML6, EMSY, ENPP2, ENTPD5, ENY2, EP400, EPB41, EPB41L2, EPB41L3, EPB41L5, EPC1, EPG5, EPHB4, EPN2, EPS8, EPS8L3, ERAS, ERC2, ERCC5, ERG28, ERICH5, ERMP1, ERN1, ERO1B, ESCO1, ESR1, ESYT1, ESYT2, ETS2, EVI2B, EVI5, EVL, EVX1, EXO5, EXOC4, EZH1, EZH2, FA2H, FABP5, FAM107B, FAM110C, FAM117A, FAM117B, FAM135A, FAM13C, FAM149B1, FAM162A, FAM167A, FAM184A, FAM193A, FAM204A, FAM216A, FAM220A, FAM221A, FAM222B, FAM241B, FAM53C, FAM90A1, FANCC, FANCG, FANK1, FARS2, FASTKD3, FBH1, FBP1, FBXL12, FBXL3, FBXL4, FBXL6, FBXL7, FBXO11, FBXO21, FBXO25, FBXO28, FBXO3, FBXO30, FBXO34, FBXO42, FBXO43, FBXO8, FBXW12, FBXW4, FBXW5, FBXW7, FCGBP, FCHO2, FCHSD2, FER, FETUB, FFAR2, FGD1, FGD6, FGF9, FHIP1A, FIP1L1, FKBP14, FKBP5, FLCN, FLOT1, FMN2, FMNL2, FMNL3, FNBP1L, FNDC3A, FNDC3B, FOXJ3, FOXK2, FOXM1, FOXN2, FOXN3, FOXO1, FPGS, FPGT, FRYL, FUCA1, FYB2, FYCO1, FYN, FZD7, G6PD, GAB2, GADD45A, GALC, GALNT12, GALNT6, GANC, GARRE1, GATD3, GBF1, GCKR, GCLM, GCNT2, GCNT4, GDA, GDAP1, GDF9, GFM2, GGA3, GGCT, GIPC2, GJB1, GK, GKAP1, GLCCI1, GLRX5, GLT8D1, GLTP, GLUD1, GMDS, GMIP, GNAI1, GNAI2, GNAZ, GNB2, GNG12, GNPAT, GNPDA2, GNRH1, GOLGA4, GOLGA5, GOLM1, GOLPH3, GOLPH3L, GPAT4, GPM6A, GPN2, GPR137C, GPR19, GPR3, GPR35, GPR68, GPT2, GRB10, GRHL1, GRM4, GSDMC, GSPT2, GSTM3, GTF2A1, GTF2A2, GTF2B, GTPBP1, GUCY2C, GXYLT1, GYS1, GZF1, H1-8, H3-3B, HACD4, HAS3, HASPIN, HAUS4, HDAC8, HECA, HENMT1, HERC2, HERPUD2, HES6, HEXD, HEY1, HEY2, HHEX, HIBADH, HIF1A, HIRIP3, HIVEP1, HLA-B, HLCS, HMCES, HMG20A, HMGA1, HMGCS1, HMGN5, HMGXB3, HMGXB4, HNMT, HNRNPUL2, HOMER1, HOOK1, HOOK2, HOXA7, HPF1, HPS3, HPSE, HSBP1, HSD17B7, HSD3B7, HSDL2, HSF2BP, HSF5, HSPA12A, HTR5A, HTR7, HTRA4, HYAL2, HYCC2, ICA1, ICA1L, ICE1, ICE2, IFITM2, IFT122, IFT43, IFT80, IGF2BP3, IGSF11, IGSF23, IGSF3, IKBKB, IL12RB2, IL17F, IL17RB, IL17RD, IL18R1, IL1R1, IL31RA, IL6ST, IMMP1L, ING1, INPP4A, INSIG1, INTU, IPCEF1, IPMK, IPO8, IQCB1, IQCC, IQCF5, IQGAP2, IREB2, ITFG1, ITPK1, ITPR1, ITPRID2, ITSN2, IVD, JAK1, JAK2, JAZF1, JOSD2, KALRN, KANSL1L, KATNAL1, KATNBL1, KBTBD4, KBTBD7, KBTBD8, KCMF1, KCNG4, KCNH1, KCNQ1, KCTD13, KDM4A, KDM6A, KDM7A, KGD4, KHDC1, KIAA0586, KIAA1328, KIAA1549, KIAA1958, KIF14, KIF18A, KIF20B, KIF23, KIF2A, KIF2C, KIT, KLF17, KLF7, KLHDC1, KLHDC2, KLHDC3, KLHL13, KLHL27, KLHL28, KLHL32, KLHL8, KLK15, KNTC1, KPNA3, KPNA7, KRT12, KRT76, KTN1, LACTB, LAMA4, LAMTOR3, LANCL2, LAPTM4B, LARP4B, LARS2, LCP2, LDB2, LDHB, LDHD, LEF1, LGALS12, LGSN, LHX8, LIMD1, LIMK2, LINGO2, LIPT1, LMAN1, LMBR1, LMO7, LNX2, LONP2, LONRF1, LPCAT2, LRATD1, LRATD2, LRCH1, LRCH4, LRIG1, LRIG2, LRP1, LRP2BP, LRP6, LRRC28, LRRC46, LRRC49, LRRC61, LRRC71, LRRC8A, LRRC8B, LRRIQ3, LSM14A, LSM14B, LSR, LYPD3, LYPD6, LYPLAL1, LYRM4, MAB21L2, MACIR, MACROD2, MAD2L1, MADD, MAGEA10, MAGEH1, MAGI2, MAML1, MAN1C1, MANSC1, MAOB, MAP2K1, MAP2K4, MAP3K11, MAP3K5, MAP4K5, MAPK3, MAPK8, MAPK8IP3, MAPKAP1, MAPRE2, MAPRE3, MARK2, MAST2, MAST4, MAT2B, MB21D2, MBL2, MBTD1, MCC, MCM3AP, MCM8, MCPH1, MCTP2, MCUB, MCUR1, MDM2, MDM4, ME1, MED13L, MED25, MED30, MEIS2, MESP2, MEST, METTL15, METTL9, MFAP1, MFAP3, MFF, MFSD6, MGAT1, MGRN1, MGST3, MIDN, MINDY1, MINDY3, MINPP1, MIOX, MIPEP, MIS12, MIS18A, MIS18BP1, MISO1, MKLN1, MLF1, MLLT10, MLLT3, MLXIP, MMP24, MN1, MOB1A, MORF4L2, MORN4, MOS, MOSPD1, MOSPD2, MPDZ, MPG, MPHOSPH8, MPP7, MPPED1, MPZL1, MRC1, MS4A1, MSH4, MSL1, MSL2, MSL3, MTA1, MTAP, MTFMT, MTHFD2, MTHFS, MTMR14, MTMR2, MTSS1, MTSS2, MUC4, MUSK, MXD1, MXRA8, MYCBP2, MYNN, MYO1C, MYO1D, MYO5A, MYO9B, MYOM2, MYOZ3, MYT1, N4BP1, NAA11, NAA30, NAA35, NACC1, NADK, NALF1, NANOS1, NANOS2, NAT14, NATD1, NAV2, NAV3, NBR1, NCALD, NCEH1, NCOA1, NCOA2, NCOA4, NCOA6, NDE1, NDEL1, NDFIP1, NDFIP2, NDUFAB1, NECTIN3, NEDD1, NEDD4, NEIL3, NEO1, NET1, NEUROG3, NEXN, NF1, NFATC2, NFE2L3, NFIX, NFKB2, NFKBIA, NFKBIZ, NFRKB, NFU1, NFXL1, NGLY1, NHERF1, NHLRC2, NHSL1, NICOL1, NINJ1, NIPSNAP2, NIT2, NKAPD1, NKD1, NKIRAS1, NLGN1, NLRP4, NME7, NOCT, NOL10, NOPCHAP1, NOSTRIN, NOXO1, NQO1, NR2E3, NR6A1, NRAP, NRAS, NRG4, NRN1L, NRP1, NSD2, NSDHL, NSMCE3, NSUN3, NSUN4, NT5C2, NT5DC1, NUBPL, NUDT5, NUDT7, NUF2, NUMB, NUP107, NUP188, NUP35, NUP37, NUP50, NUP85, NUP88, OAF, OBI1, ODAD1, OGFRL1, OLFM1, OOEP, OOSP2, OPA3, OPALIN, OPN3, ORAI3, ORC5, OSBPL11, OSBPL8, OTUD1, OXCT1, OXR1, PABIR1, PACS1, PACS2, PACSIN1, PACSIN2, PAIP1, PAIP2B, PAK4, PALB2, PALM2AKAP2, PALS1, PAN3, PANK2, PANX1, PAPSS1, PARD3, PARD6G, PARL, PARP12, PATJ, PATL2, PAXIP1, PBLD, PBX2, PCBD1, PCCA, PCDH15, PCDH9, PCGF1, PCGF6, PCM1, PCMTD2, PCNX1, PCNX4, PCOLCE2, PCYT1B, PDCD4, PDCD7, PDE3B, PDE4A, PDE4DIP, PDHX, PDIA4, PDIA6, PDK3, PDLIM2, PDP1, PDPR, PDXP, PDZD2, PDZRN3, PEAK1, PEBP1, PECR, PER3, PEX11A, PEX11B, PEX13, PEX14, PEX26, PEX7, PFDN4, PFN4, PHACTR4, PHC2, PHF1, PHF10, PHF12, PHF13, PHF14, PHF20, PHF20L1, PHF6, PHF7, PHIP, PHOSPHO2, PHYHIPL, PI4KA, PIAS1, PIAS2, PIGA, PIGC, PIK3C2A, PIK3R1, PIK3R3, PIK3R4, PITHD1, PITX2, PKD2, PKM, PKN2, PKP4, PLA2G4C, PLA2G6, PLAC8, PLAG1, PLAT, PLCE1, PLCL2, PLD1, PLD2, PLEK, PLEKHA3, PLEKHA8, PLEKHG1, PLEKHO1, PLK1, PLK4, PLPP5, PLPP6, PLPP7, PLS1, PLXDC2, PLXNA1, PLXNA2, PLXNA4, PLXNC1, PNMA5, PNRC1, POC1B, POFUT2, POFUT3, POFUT4, POGLUT2, POLD4, POLE4, POLI, POLM, POLR2C, POPDC2, POU2F2, POU4F1, PPA1, PPARD, PPARGC1B, PPEF1, PPFIA1, PPFIBP1, PPM1D, PPM1H, PPME1, PPP1R12A, PPP1R12B, PPP1R35, PPP1R3D, PPP1R9B, PPP2R5B, PPP3R1, PPP4R2, PPT1, PPTC7, PRDX2, PRELP, PREX2, PRG4, PRICKLE1, PRKACA, PRKAR2A, PRKCI, PRKD1, PRMT2, PRPF6, PRR18, PRR23C, PRR32, PRR5L, PRRG1, PRSS3, PRXL2A, PSIP1, PSKH1, PSME4, PSTPIP2, PTBP2, PTER, PTGER3, PTGER4, PTK2, PTOV1, PTPN11, PTPN21, PTPN23, PTPRG, PTPRR, PURG, PUS7L, PYCR2, PYCR3, QDPR, QSER1, QSOX1, QTMAN, R3HDM4, R3HDML, RAB11A, RAB14, RAB32, RAB3D, RAB3GAP2, RABGAP1, RAC1, RAC3, RAD18, RAD50, RAD51AP2, RAF1, RALA, RALBP1, RALGAPB, RALGPS2, RALY, RALYL, RAMP3, RANBP17, RANBP9, RAP1GDS1, RAP2A, RAP2B, RAPGEF2, RAPGEF4, RAPGEF5, RASA1, RASA2, RASA3, RASA4, RASSF1, RASSF3, RASSF5, RB1, RBBP7, RBBP8, RBL1, RBM12B, RBM15, RBM18, RBM26, RBM27, RBM38, RBM7, RCAN3, RCN2, RDX, RECQL5, REEP2, REEP5, RELA, RELL1, REPS1, RESF1, REV1, REV3L, REXO2, RFX5, RFX7, RGS10, RGS17, RGS2, RHBDF2, RHOBTB1, RHOH, RHOT1, RHPN2, RIC1, RIF1, RIMKLA, RIMKLB, RIOK1, RIPK1, RIPOR2, RIT2, RMI1, RNF111, RNF14, RNF141, RNF145, RNF168, RNF169, RNF17, RNF170, RNF187, RNF19A, RNF2, RNF220, RNF24, RNF26, RNF38, RNLS, ROCK1, RPAP2, RPGRIP1L, RPH3A, RPH3AL, RPS6KA3, RPS6KA5, RPUSD4, RRAGA, RRAGC, RRH, RRM2B, RSPO2, RTF1, RTN4IP1, RTN4R, RTRAF, RTTN, RUBCN, RUMY1, RUNDC3B, RUNX1T1, RWDD2A, RXYLT1, RYK, S100A14, SALL2, SAMD10, SAMHD1, SAMTOR, SANBR, SAP130, SAP30, SART3, SBK3, SC5D, SCAF1, SCAP, SCARB1, SCEL, SCFD2, SCHIP1, SCLT1, SCMH1, SCN10A, SCOC, SCYL2, SDC1, SDHAF4, SEBOX, SEC14L1, SEC16A, SEC22A, SEC31A, SECISBP2, SECISBP2L, SELP, SEMA4D, SEMA5A, SEMA6D, SEPHS2, SERINC5, SERPINB12, SERPINC1, SERTAD3, SESTD1, SFMBT1, SGMS1, SGO1, SGSM3, SH2D3C, SH3BGRL2, SH3BP4, SH3D19, SH3KBP1, SH3PXD2A, SH3RF1, SHCBP1L, SHISAL1, SHLD2, SHTN1, SIAH1, SIAH2, SIDT1, SIGMAR1, SIN3A, SINHCAF, SIPA1L1, SIPA1L2, SIRT4, SKAP1, SKAP2, SKI, SKIC3, SLAIN1, SLAIN2, SLBP, SLC12A5, SLC15A5, SLC16A10, SLC19A1, SLC20A2, SLC22A5, SLC25A16, SLC25A32, SLC25A38, SLC25A40, SLC26A6, SLC26A9, SLC2A1, SLC30A1, SLC30A3, SLC30A5, SLC31A1, SLC35A1, SLC35A4, SLC35A5, SLC35F5, SLC39A10, SLC41A1, SLC41A2, SLC41A3, SLC45A3, SLC48A1, SLC4A7, SLC60A1, SLC67A2, SLC6A15, SLC6A7, SLC7A1, SLC7A11, SLC7A2, SLC9A1, SLC9D1, SLCO3A1, SLF1, SLF2, SMAD3, SMAGP, SMARCA2, SMARCAL1, SMC6, SMCO4, SMG8, SMIM1, SMIM19, SMOC2, SMU1, SMURF1, SMURF2, SNAP47, SNAPC1, SNRNP27, SNX11, SNX14, SNX18, SNX22, SNX25, SNX9, SOCS4, SOCS5, SOCS6, SOCS7, SOD1, SOHLH2, SORBS1, SORBS2, SORL1, SORT1, SPAG1, SPAG5, SPART, SPAST, SPATA6, SPATS2, SPCS2, SPECC1L, SPHK2, SPICE1, SPIN1, SPOCK3, SPRY4, SPTLC1, SPTY2D1, SRD5A3, SREK1IP1, SRGAP1, SRGN, SRP14, SRPK2, SRRM2, SRSF4, SSC4D, SSX2IP, ST7, STAMBP, STARD13, STARD5, STARD7, STAT3, STAT5A, STAU1, STAU2, STEAP2, STEAP4, STK25, STK3, STK32C, STK35, STK36, STK38L, STOM, STON2, STRADB, STRN, STT3B, STX12, STX6, STXBP1, STXBP4, STXBP5, STXBP6, SUCO, SUFU, SULF2, SUPT7L, SUPV3L1, SURF4, SUSD3, SUV39H2, SVIP, SWI5, SYBU, SYCE2, SYNGR2, SYNJ1, SYTL2, SYTL4, TAB3, TAC3, TACC2, TAF5, TAF7, TAF9B, TANK, TBC1D10A, TBC1D14, TBC1D15, TBC1D19, TBC1D22B, TBC1D5, TBX19, TCEANC, TCF20, TCF3, TCL1A, TCTN1, TDP1, TDRD1, TDRD12, TDRD3, TDRKH, TENT4A, TENT5B, TERB1, TESC, TESK2, TET3, TEX12, TEX30, TFAP2E, TFE3, TFPI, TGDS, TGFB2, TGFBR3, TGFBRAP1, TH, THADA, THRA, THUMPD1, TIAM1, TIAM2, TICRR, TIGD2, TIMELESS, TIMM21, TIPARP, TIRAP, TJAP1, TLE5, TLE6, TLK2, TLL1, TM2D3, TM7SF3, TM9SF4, TMBIM1, TMCC1, TMCC2, TMCC3, TMEM106C, TMEM107, TMEM114, TMEM117, TMEM126B, TMEM131, TMEM131L, TMEM132B, TMEM132C, TMEM135, TMEM14A, TMEM150A, TMEM161B, TMEM164, TMEM171, TMEM175, TMEM176B, TMEM184B, TMEM201, TMEM216, TMEM237, TMEM250, TMEM35B, TMEM38B, TMEM51, TMEM60, TMEM63B, TMEM71, TMEM87B, TMPRSS11A, TMTC1, TMTC3, TNFAIP1, TNFSF11, TNK2, TNKS, TNRC6B, TOB2, TOGARAM1, TOM1L1, TOMM34, TOR1A, TOX, TP53BP1, TP53I13, TP53INP2, TP63, TPD52L1, TPGS2, TPI1, TPP1, TPRA1, TPRG1L, TRAF7, TRAFD1, TRAK1, TRAPPC10, TRAPPC12, TRAPPC2, TRAPPC3L, TRAPPC5, TRAPPC9, TRIM11, TRIM15, TRIM44, TRIM59, TRIM60, TRIO, TRIOBP, TROAP, TRPA1, TRPC4AP, TRPC5OS, TRPS1, TSC22D1, TSC22D2, TSHZ1, TSPAN14, TSPAN5, TSPAN9, TSPYL1, TTC17, TTC3, TTC32, TTC39C, TTC8, TTF2, TTLL11, TTYH3, TUB, TUBA3E, TUBAL3, TUBB2A, TUBB3, TUBB6, TUBE1, TUBG2, TULP3, TULP4, TUSC3, TXNDC11, TXNDC16, TXNDC5, TXNRD1, U2AF1L4, UBA3, UBASH3B, UBE2D2, UBE2G1, UBE2K, UBE2T, UBE2W, UBE3A, UBE4A, UBN1, UBN2, UBP1, UBR7, UCHL1, UFL1, UGT8, UHRF1, ULK2, UNC13C, UNC50, UNC5A, UNC5C, UNK, UPF1, USF2, USO1, USP15, USP19, USP2, USP21, USP28, USP30, USP31, USP34, USP38, USP42, USP47, USP51, USP53, USP9X, UST, UVSSA, UXS1, VCL, VEZF1, VIPAS39, VPS13A, VPS29, VPS39, VPS72, VRTN, VSX2, VTA1, WASF1, WASF2, WASL, WDR19, WDR20, WDR25, WDR47, WDR76, WDR82, WEE2, WFS1, WHAMM, WWC1, WWC2, XPO6, XRCC2, YAF2, YAP1, YBX2, YIPF6, YPEL5, YTHDF3, ZBED3, ZBTB25, ZBTB32, ZBTB33, ZBTB35, ZBTB46, ZC3H13, ZC3H3, ZC3H6, ZCCHC10, ZCCHC14, ZCCHC17, ZCCHC8, ZDHHC13, ZDHHC24, ZDHHC5, ZDHHC6, ZDHHC8, ZFAND5, ZFP3, ZFP90, ZFP92, ZFYVE21, ZHX3, ZKSCAN5, ZMAT4, ZMYND11, ZMYND19, ZNF212, ZNF235, ZNF282, ZNF318, ZNF334, ZNF383, ZNF385A, ZNF420, ZNF423, ZNF436, ZNF449, ZNF451, ZNF496, ZNF512B, ZNF513, ZNF518A, ZNF597, ZNF618, ZNF655, ZNF664, ZNF692, ZNF708, ZNF750, ZNF778, ZNFX1, ZNRF2, ZP1, ZP2, ZP3, ZRANB1
